Paper: PMC2877694
Gene lists read by software from the paper's tables and supplementary files (Rummagene). Names were converted to human gene symbols, whatever the organism studied; row order is not kept.

Column: 1471-2164-11-282-S2.XLS-Putative_Junctions-Unnamed_1
Caption: In order to detect novel splice events, searches were performed against a database of 5,17**2**  Additional file 2Supplementary Table S1. A list of novel exon junctions detected in (a) MCF-10a and (b) MCF-7  Click here for file
Genes (159): ABHD2 ABL2 ACIN1 ADAT1 ADRM1 AFF4 ANKRD13D APBB2 ARAP1 ARFGEF2 ARHGEF11 ARMC8 ASPH BIRC6 BLTP1 BMP7 BPTF BRIP1 C6orf141 CAMTA1 CCDC90B CD44 CELSR2 CMC2 COPS3 COPS6 COX5A CPNE1 CRAMP1 CSDE1 CTBP1 CYRIB DAP3 DCLRE1B DCTN2 DECR1 DMTF1 DOCK1 DYNC1H1 ECPAS EDF1 EED EFEMP1 ELAPOR1 ERMP1 ERP29 ESRP1 ESYT1 ETFA FANCA FCHO2 FER FRYL GNB1 GOLGA2 GPR107 GPR137C GRAMD1A GSN GSTO2 HDDC2 HEATR6 HLCS HM13 HMCN1 HMGCS1 HNRNPA1 HNRNPH1 HNRNPM HSPA8 HYOU1 IMPDH2 ISOC2 JARID2 KIDINS220 KIF21A LAMP1 LPCAT1 LRBA LTBP1 MBTPS1 MELK MGRN1 MLEC MPHOSPH9 MROH1 MRPS18C MTCH2 NBPF1 NRCAM NTPCR OSBPL8 PABPC1 PAICS PAPOLA PARN PARP11 PCBP2 PCNX1 PCYT1A PDPR PDS5B PLD3 PLRG1 PPIP5K2 PPP4C PRDM6 PRELID2 PREX1 PSAP PSEN1 PSMA6 PTP4A2 PTPN13 PTPRS PXDN RELL2 REPIN1 RFC4 RHOBTB3 RYR1 S100A13 S100A2 SAMD4B SCUBE2 SFI1 SKA2 SLC66A3 SLFN12 SMARCA4 SMCHD1 SPIN1 SPINT2 SRGAP2B STARD10 STX16 SUCO SUZ12 TANC2 TARBP1 TATDN1 TBL1XR1 TESMIN TLK2 TMEM120A TMEM179B TRIM37 TTI1 TXNL4A USF3 USP13 USP8 VPS36 WNK1 XPO1 YAP1 YWHAZ ZFAND6 ZNF664
